Gene lists read by software from the paper's tables and supplementary files (Rummagene). Names were converted to human gene symbols, whatever the organism studied; row order is not kept.

Genes (16): CXCR3 CD8A TBX21 ITGAE ENTPD1 CD38 CTLA4 KLRB1 CD69 PTPRC CD4 CCR7 CCR5 CCR6 CD101 IL7R
Column: jci-135-184609-s304.pdf-1-Unnamed_0

Paper: PMC12077898
